Paper: PMC7343189
Gene lists read by software from the paper's tables and supplementary files (Rummagene). Names were converted to human gene symbols, whatever the organism studied; row order is not kept.

Column: pcbi.1008006.s001.xlsx-Table_S1-Unnamed_3
Caption: regulation. The list of accessions for experiments used in this study is found in **S1 Table**  List of datasets and the accession numbers used for the study.(XLSX)  Click here for additional data file
Genes (120): AARS1, AGGF1, AKAP8L, BCCIP, BUD13, CDC40, CPSF6, CSTF2, CSTF2T, CTCF, DDX24, DDX3X, DDX42, DDX55, DDX59, DDX6, DGCR8, DHX30, DKC1, DROSHA, EFTUD2, EIF3D, EIF3H, EIF4G2, EP300, EWSR1, EXOSC5, FAM120A, FASTKD2, FASTKD4, FKBP4, FMR1, FTO, FUBP3, FXR1, FXR2, GEMIN5, GNL3, GPKOW, GRSF1, GRWD1, GTF2F1, HLTF, HNRNPA1, HNRNPC, HNRNPK, HNRNPL, HNRNPM, HNRNPU, HNRNPUL1, IGF2BP1, IGF2BP2, IGF2BP3, ILF3, KHDRBS1, KHSRP, LARP4, LARP7, LIN28B, LSM11, MATR3, METAP2, MTPAP, NCBP2, NKRF, NOL12, NOLC1, NONO, NPM1, NSUN2, PCBP2, POLR2A, POLR2G, PPIG, PPIL4, PRPF8, PTBP1, PUM2, PUS1, QKI, RBFOX2, RBM15, RBM22, RBM5, RO60, RPS11, RPS3, SAFB2, SBDS, SERBP1, SF3A3, SF3B1, SF3B4, SFPQ, SLBP, SLTM, SMNDC1, SND1, SRSF1, SRSF7, SRSF9, SUB1, SUGP2, SUPV3L1, TAF15, TARDBP, TIA1, TRA2A, U2AF1, U2AF2, UCHL5, UPF1, XPO5, XRCC6, XRN2, YBX3, YWHAG, ZC3H11A, ZNF622, ZRANB2
